Paper: PMC2778368
Gene lists read by software from the paper's tables and supplementary files (Rummagene). Names were converted to human gene symbols, whatever the organism studied; row order is not kept.

Column: ddp433_ddp433_table.xls-primers-Gene
Caption: [Supplementary Data]
Genes (23): AIRE, CDH12, CLDN1, DACT1, EFHC2, GHR, HBG2, IFI16, LPL, LY6G6D, MAL2, OAS2, OAS3, PAK3, PHF11, PRRC2A, PSMD4, S100A8, SUSD4, THBS2, TNMD, TOX3, ZBTB7B
